Source: Rummagene, which extracts columns of genes from supplementary tables. Genes are given as human symbols even where the study used another organism, and not in the table's order.

Genes (32): ABRAXAS1 ATM BAP1 BLM BRCA1 BRCA2 BRIP1 CDH1 CHEK2 FANCA FANCC FANCD2 GALNT12 MLH3 MRE11 MSH6 MUTYH NBN NF1 PALB2 PMS1 PMS2 PTCH2 RAD50 RAD51 RAD51B RAD51C RAD51D SDHA SLX4 TP53 TSC2
Column: 41467_2022_28840_MOESM5_ESM.xlsx-Sheet1-Unnamed_9
Caption: Cohort in this study encompassed 1794 lung cancer patients (Supplementary data **2**)  Supplementary Data 2

Genes (35): ABRAXAS1 ATM BAP1 BARD1 BLM BRCA1 BRCA2 BRIP1 CDH1 CHEK2 FANCA FANCC FANCD2 FLCN GALNT12 MLH3 MRE11 MSH6 MUTYH NBN NF1 PALB2 PMS1 PMS2 PTCH2 RAD50 RAD51 RAD51B RAD51C RAD51D RUNX1 SDHA SLX4 TP53 TSC2
Column: 41467_2022_28840_MOESM4_ESM.xlsx-Sheet1-Unnamed_5
Caption: A total of **1**  Supplementary Data 1

Genes (8): ALK CD74 EZH2 FGFR3 RET ROS1 SDHA SLC34A2
Column: 41467_2022_28840_MOESM9_ESM.xlsx-Sheet1-Unnamed_9
Caption: SNVs in tumor DNA were called using MuTect (Version 1.4) and NChot54. GATK (Version 3.**6**)  Supplementary Data 6

Genes (15): C2CD3 CCDC6 CD74 CUL1 DCTN1 EML4 EZR KIF5B LRIG3 NCOA4 ROS1 SDC4 SLC34A2 STRN TACC3
Column: 41467_2022_28840_MOESM9_ESM.xlsx-Sheet1-Unnamed_11
Caption: SNVs in tumor DNA were called using MuTect (Version 1.4) and NChot54. GATK (Version 3.**6**)  Supplementary Data 6

Genes (110): AKT1 AKT2 AKT3 ARAF ATM AURKA AURKB AXIN1 BCL2L1 BRCA2 BRD4 BRIP1 CCND1 CCND2 CCND3 CCNE1 CD274 CDK12 CDK4 CDK6 CDKN2A CDKN2B CEBPA CIC CREBBP CRKL CTNNB1 EGFR ELAC2 EMSY EPHA3 EPHA5 ERBB2 ERCC1 EXT1 EZH2 FANCD2 FAS FCGR2A FGFR1 FGFR3 FGFR4 FLCN FLT4 FOXA1 FOXL2 FOXP1 GAB2 GNA11 GNAS HDAC1 IFNG IFNGR1 IL7R INPP4B IRS2 JAK2 KDM5A KRAS MAP2K4 MDM2 MED12 MEN1 MET MITF MLH1 MRE11 MUTYH MYC MYCL MYCN NBN NCOR1 NF1 NPM1 NSD1 NTHL1 NTRK1 PALB2 PCK1 PDCD1LG2 PHF6 PIK3CA PIK3CB PMS1 PMS2 POT1 PTEN RARA RB1 RBM10 RICTOR ROS1 SDHA SDHB SDHC SERPINB3 SERPINB4 SMAD2 SMARCA4 SOX2 SOX9 SRC STAG2 TP53 TSC2 VEGFA XPO1 XRCC3 ZMAT3
Column: 41467_2022_28840_MOESM8_ESM.xlsx-Sheet1-Unnamed_5
Caption: A minimal mapping quality of 2**5**  Supplementary Data 5

Genes (806): ABCA13 ABCB1 ABCC1 ABCC11 ABCC2 ABCG2 ABL1 ABL2 ABRAXAS1 ACIN1 ACTG1 ACTG2 ACVR1B ADAMTS5 ADCY1 ADGRA2 AFF2 AFF3 AKAP9 AKT1 AKT2 AKT3 ALB ALK AMER1 AMOT ANGPT1 ANKRD30A ANKRD30B APC AR ARAF ARAP3 ARHGAP29 ARHGAP35 ARID1A ARID1B ARID2 ARID4B ASCL4 ASMTL ASTN1 ASXL1 ASXL2 ATM ATP11B ATP12A ATP1A1 ATR ATRX AURKA AURKB AXIN1 AXIN2 AXL B2M BAP1 BARD1 BBS9 BCAS1 BCL11A BCL11B BCL2 BCL2A1 BCL2L1 BCL2L11 BCL3 BCLAF1 BCOR BCORL1 BIRC2 BIRC3 BLM BMPR1A BMPR2 BNC2 BRAF BRCA1 BRCA2 BRD2 BRD3 BRD4 BRINP3 BRIP1 BRSK1 BTK C1QA C1S C8orf34 CACNA1E CADM2 CAMTA1 CARD11 CASP1 CASP8 CASQ2 CBFB CBL CBLB CBR3 CCNA1 CCNB3 CCND1 CCND2 CCND3 CCNE1 CCT3 CCT5 CCT6B CD22 CD274 CD33 CD5L CDA CDC73 CDH1 CDH11 CDH18 CDH23 CDK12 CDK13 CDK4 CDK6 CDK8 CDKN1A CDKN1B CDKN2A CDKN2B CDKN2C CEBPA CHD1 CHD1L CHD4 CHD8 CHD9 CHEK1 CHEK2 CHFR CHI3L1 CIC CIITA CKS1B CLDN18 CLP1 CNTN1 CNTN5 CNTNAP1 CNTNAP5 COL26A1 COL5A1 COL5A2 COL5A3 COPS2 CPS1 CREBBP CRKL CRLF2 CRNKL1 CRTC1 CSF1 CSF1R CSMD1 CSMD3 CSNK1A1 CTCF CTLA4 CTNNA1 CTNNA2 CTNNB1 CUL3 CUX1 CYLD CYP19A1 CYP2C8 CYP2D6 CYP3A4 CYP3A5 DAXX DCC DDR1 DDR2 DDX3X DEK DHX35 DHX9 DIAPH1 DICER1 DIS3L2 DLC1 DNAH6 DNM2 DNMT3A DOCK2 DPYD DRGX DTX1 DUSP22 DYSF EBF1 ECT2L EGFR EGR3 EIF2AK3 EIF4G3 ELAC2 ELF1 ELF3 ELL ELMO1 ELN EME2 EMSY EP300 EPAS1 EPC1 EPCAM EPHA2 EPHA3 EPHA4 EPHA5 EPHA7 EPHB1 EPHB2 EPHB4 EPHB6 EPOR EPPK1 EPS15 ERBB2 ERBB3 ERBB4 ERBIN ERCC1 ERCC2 ERCC3 ERG ERRFI1 ESR1 ETV1 ETV5 ETV6 EWSR1 EXT1 EXT2 EZH2 EZR F8 FAM131B FAM135B FANCA FANCC FANCD2 FANCG FANCM FAP FAS FASLG FAT1 FAT2 FAT3 FAT4 FBXW7 FCGR1A FCGR2A FCGR2B FCGR3A FCRL4 FGF10 FGF14 FGF23 FGF3 FGF4 FGF6 FGFR1 FGFR2 FGFR3 FGFR4 FH FLCN FLG FLI1 FLNC FLT1 FLT3 FLT4 FMN2 FN1 FOXA1 FOXA2 FOXL2 FOXO3 FOXP1 FOXQ1 FRMPD4 FUBP1 FUS FXR1 FYN FZD1 G3BP1 GAB2 GABRA6 GALNT12 GATA2 GATA3 GFRAL GIGYF1 GKN2 GLB1L3 GLI1 GLI2 GLI3 GMPS GNA11 GNA12 GNA13 GNAQ GNAS GNG2 GPC3 GPX1 GRIN2A GRM3 GSK3B GSTM5 H1-2 H1-3 H1-4 H2AC11 H2AC16 H2AC17 H2AC6 H2BC11 H2BC12 H2BC17 H2BC5 H3-5 H3C2 HCLS1 HCN1 HDAC1 HDAC4 HDAC9 HECW1 HGF HLF HMCN1 HNF1A HNRNPDL HOXA11 HOXA13 HOXA3 HOXA9 HOXB13 HOXC13 HOXD11 HOXD13 HRAS HSD3B1 HSD3B2 HSP90AA1 HSP90AB1 HSPD1 HSPH1 IDH1 IDH2 IFITM3 IFNG IFNGR1 IGF1R IGF2R IGLL5 IKZF1 IKZF2 IKZF3 IL1RAPL1 IL6 IL6ST IL7R IMPG1 ING1 INHBA INPP4A INPP4B INPP5D IRF2 IRF4 IRF6 IRS2 ITGB3 ITK JAK1 JAK2 JAK3 JARID2 KALRN KAT6A KAT6B KCNJ5 KCNQ2 KDM2B KDM5A KDM5C KDM6A KDR KEAP1 KEL KIF5B KIT KLHL6 KMT2A KMT2C KNSTRN KRAS KRTAP5-5 LCP1 LIFR LPP LRP1B LRP2 LRP4 LRP5 LRRC7 LRTM3 LSMEM1 LYN LZTS1 MAD1L1 MAGI2 MAGOH MAML2 MAML3 MAP2K1 MAP2K2 MAP2K4 MAP3K1 MAP3K13 MAPK1 MAPK3 MAX MCL1 MCM3 MDM2 MDM4 MECOM MED12 MEF2C MEN1 MET MGA MIB1 MIOS MITF MKI67 MLH1 MLH3 MMP11 MMP2 MN1 MNDA MPL MRE11 MS4A1 MSH2 MSH3 MSH4 MSH6 MSN MSR1 MTOR MTRR MUTYH MYC MYCL MYCN MYD88 MYH14 MYH9 MYO3A NAV3 NBN NCAM2 NCK1 NCOR1 NCOR2 NDRG1 NDUFA13 NF1 NF2 NFATC4 NFE2L2 NFE2L3 NIN NOD1 NOS3 NOTCH1 NOTCH2 NOTCH3 NOTCH4 NPM1 NQO1 NR1I2 NR4A2 NRAS NRXN1 NSD1 NTHL1 NTM NTRK1 NTRK2 NTRK3 NUMA1 NUP107 NUP210 NUTM1 OBSCN OGDH OMD OPCML OR11G2 OR2T4 OR4A15 OR4C6 OR5L2 OR6F1 P2RY8 P4HB PABPC1 PABPC3 PAG1 PAK3 PALB2 PASK PAX3 PAX5 PAX7 PBRM1 PC PCDH18 PCK1 PCSK6 PDCD1 PDCD1LG2 PDE4DIP PDGFB PDGFRA PDGFRB PDILT PDK1 PER1 PGR PHF6 PIK3C2B PIK3C2G PIK3CA PIK3CB PIK3CG PIK3R1 PIK3R2 PLAG1 PLCG1 PLCG2 PLXNA1 PLXNB2 PMS1 PMS2 POLD1 POLE POLQ POM121L12 POT1 POU2AF1 PPM1D PPP1R17 PPP2R1A PRDM16 PREX2 PRF1 PRKAA1 PRKAR1A PRKCB PRKCI PRKDC PRKN PRRX1 PRX PSG2 PSMB1 PSMB5 PTCH1 PTCH2 PTEN PTGS1 PTGS2 PTPN11 PTPRB PTPRD PTPRF PTPRK PTPRO PTPRT RAB35 RAC1 RAC2 RAD21 RAD50 RAD51B RAD51C RAD51D RAD54B RAF1 RANBP2 RARA RB1 RBL1 RBM10 RECQL4 RELN RET RFC1 RGS3 RHEB RHOA RICTOR RINT1 RIT1 RNASEL RNF43 ROBO1 ROBO2 ROBO3 ROCK1 ROS1 RPS6KB1 RPTOR RSPO2 RUNX1 RUNX1T1 RUNX2 RYR1 RYR2 SBDS SCUBE2 SDHA SDHAF2 SDHB SDHC SDHD SEC31A SEMA3A SEMA3E SERPINB3 SERPINB4 SETBP1 SETD2 SF3A1 SF3A3 SF3B1 SFPQ SGCZ SH3PXD2A SHH SI SIN3A SLC16A1 SLC22A16 SLC22A2 SLC22A3 SLC34A2 SLCO1B3 SLIT1 SLIT2 SLX4 SMAD2 SMAD3 SMAD4 SMARCA4 SMARCB1 SMARCE1 SMC1A SMC1B SMO SNCAIP SNTG1 SNX29 SOD2 SOS1 SOX10 SOX17 SOX2 SOX9 SPEN SPOP SPRR3 SPSB4 SPTA1 SRC SRGAP1 SRSF2 SSX1 STAG1 STAG2 STAT1 STAT3 STK11 SUCLG2 SUFU SULT1A1 SUZ12 SVEP1 SYK SYNCRIP SYNE1 TAF1 TAF15 TAF1L TAL1 TBL1XR1 TBX22 TBX3 TCERG1 TCF12 TCF7L2 TCL1A TENM3 TERT TET2 TFE3 TGFBR1 TGFBR2 TGM2 THBS1 THBS2 TJP1 TLE1 TLR4 TLX3 TMEM127 TMEM132D TMPRSS2 TNFAIP3 TNN TNPO1 TOP1 TOP2A TOP2B TP53 TP63 TP73 TPM3 TPR TRAF5 TRERF1 TRIM58 TRIO TRPC5 TRRAP TSC1 TSC2 TSHZ2 TSHZ3 TTL TUBA3C TUBB3 TXNIP TYMS TYR U2AF1 UBE2D2 UGT1A1 UMPS UPF3B USH2A USP6 USP8 VDAC2 VEGFA VHL VIM WASF3 WDR90 WDTC1 WIPF1 WNK1 WNT5A WSCD2 WT1 WWP1 WWP2 XPC XPO1 XRCC1 XRCC2 XRCC3 YY1AP1 ZBTB16 ZFHX3 ZFP36L1 ZFP36L2 ZFPM2 ZIC3 ZMAT3 ZNF521 ZNF638 ZNF750 ZNF804B
Column: 41467_2022_28840_MOESM7_ESM.xlsx-Sheet1-Unnamed_1
Caption: ensure high-quality somatic reads. Somatic SNVs in tumor DNA were called using MuTect (Version 1.**4**)  Supplementary Data 4

Genes (1016): ABCA13 ABCB1 ABCC1 ABCC11 ABCC2 ABCG2 ABL1 ABL2 ABRAXAS1 ACACA ACIN1 ACTB ACTG1 ACTG2 ACVR1B ACVR2A ACVRL1 ADAM29 ADAMTS5 ADCY1 ADGRA2 ADGRL2 AFF1 AFF2 AFF3 AFF4 AGO3 AHNAK AKAP9 AKT1 AKT2 AKT3 ALB ALK AMER1 AMOT ANGPT1 ANK3 ANKRD27 ANKRD30A ANKRD30B ANKRD36B APC APEX1 APOBEC3B AR ARAF ARAP3 ARFGEF1 ARFGEF2 ARHGAP26 ARHGAP29 ARHGAP35 ARID1A ARID1B ARID2 ARID4B ARNT ASCL4 ASH1L ASMTL ASPM ASTN1 ASXL1 ASXL2 ATIC ATM ATP11B ATP12A ATP1A1 ATP2B3 ATR ATRX AURKA AURKB AXIN1 AXIN2 AXL B2M BAP1 BARD1 BAZ2B BBS9 BCAS1 BCL11A BCL11B BCL2 BCL2A1 BCL2L1 BCL2L11 BCL3 BCL9 BCLAF1 BCOR BCORL1 BCR BIRC2 BIRC3 BLM BMPR1A BMPR2 BNC2 BPTF BRAF BRCA1 BRCA2 BRD2 BRD3 BRD4 BRINP3 BRIP1 BRSK1 BRWD1 BTK BTLA BUB1 C1QA C1S C3orf70 C8orf34 CACNA1D CACNA1E CADM2 CAMTA1 CAPN7 CARD11 CASP1 CASP8 CASQ2 CBFB CBL CBLB CBR1 CBR3 CCNA1 CCNB3 CCND1 CCND2 CCND3 CCNE1 CCT3 CCT5 CCT6B CD22 CD274 CD33 CD5L CD74 CDA CDC73 CDH1 CDH11 CDH18 CDH23 CDK12 CDK13 CDK4 CDK6 CDK8 CDKN1A CDKN1B CDKN2A CDKN2B CDKN2C CEBPA CHD1 CHD1L CHD3 CHD4 CHD6 CHD8 CHD9 CHEK1 CHEK2 CHFR CHI3L1 CHN1 CIC CIITA CILK1 CKS1B CLCC1 CLDN18 CLP1 CLSPN CLTC CNOT3 CNOT4 CNTN1 CNTN5 CNTNAP1 CNTNAP5 COL1A1 COL26A1 COL2A1 COL5A1 COL5A2 COL5A3 COPS2 CPS1 CREB3L1 CREBBP CRKL CRLF2 CRNKL1 CRTC1 CRYBG3 CSF1 CSF1R CSF3R CSMD1 CSMD3 CSNK1A1 CSNK1G3 CSNK2A1 CTCF CTLA4 CTNNA1 CTNNA2 CTNNB1 CTNND1 CUL3 CUX1 CYBA CYLD CYP19A1 CYP1A1 CYP1B1 CYP2A13 CYP2C19 CYP2C8 CYP2D6 CYP3A4 CYP3A5 DAXX DCC DDR1 DDR2 DDX3X DDX5 DEK DHX35 DHX9 DIAPH1 DICER1 DIS3L2 DLC1 DMD DNAH6 DNAJC11 DNM2 DNMT1 DNMT3A DOCK2 DOCK7 DOT1L DPYD DRGX DTX1 DUSP22 DYSF EBF1 ECT2L EEF1A1 EGFR EGR3 EIF2AK3 EIF3A EIF4G3 ELAC2 ELF1 ELF3 ELF4 ELL ELMO1 ELN ELOC EME2 EML4 EMSY EP300 EPAS1 EPC1 EPCAM EPHA1 EPHA2 EPHA3 EPHA4 EPHA5 EPHA7 EPHB1 EPHB2 EPHB4 EPHB6 EPOR EPPK1 EPS15 ERBB2 ERBB3 ERBB4 ERBIN ERCC1 ERCC2 ERCC3 ERG ERRFI1 ESR1 ESR2 ETS1 ETV1 ETV5 ETV6 EWSR1 EXT1 EXT2 EZH2 EZR F8 FAM131B FAM135B FANCA FANCC FANCD2 FANCG FANCM FAP FAS FASLG FAT1 FAT2 FAT3 FAT4 FBXW7 FCGR1A FCGR2A FCGR2B FCGR3A FCRL4 FGF10 FGF14 FGF23 FGF3 FGF4 FGF6 FGFR1 FGFR2 FGFR3 FGFR4 FH FKBP5 FLCN FLG FLI1 FLNC FLT1 FLT3 FLT4 FMN2 FMR1 FN1 FNDC4 FOXA1 FOXA2 FOXL2 FOXO3 FOXP1 FOXQ1 FRG1 FRMPD4 FUBP1 FUS FXR1 FYN FZD1 G3BP1 G3BP2 GAB2 GABRA6 GALNT12 GATA2 GATA3 GFRAL GIGYF1 GKN2 GLB1L3 GLI1 GLI2 GLI3 GMPS GNA11 GNA12 GNA13 GNAQ GNAS GNG2 GPC3 GPX1 GRB7 GRIN2A GRM3 GSK3B GSTM5 GSTP1 GUSB H1-2 H1-3 H1-4 H2AC11 H2AC16 H2AC17 H2AC6 H2BC11 H2BC12 H2BC17 H2BC5 H3-3A H3-5 H3C2 H4C9 HCLS1 HCN1 HDAC1 HDAC4 HDAC9 HECW1 HERC2 HEY1 HGF HIP1 HLF HMCN1 HNF1A HNRNPDL HOXA11 HOXA13 HOXA3 HOXA9 HOXB13 HOXC13 HOXD11 HOXD13 HRAS HSD3B1 HSD3B2 HSP90AA1 HSP90AB1 HSPA8 HSPD1 HSPH1 IDH1 IDH2 IFITM1 IFITM3 IFNG IFNGR1 IGF1R IGF2 IGF2R IGLL5 IGSF10 IKBKE IKZF1 IKZF2 IKZF3 IL1RAPL1 IL21R IL6 IL6ST IL7R IMPG1 ING1 INHBA INPP4A INPP4B INPP5D INPPL1 IRF2 IRF4 IRF6 IRS2 ITGB3 ITK ITSN1 JAK1 JAK2 JAK3 JARID2 KALRN KAT6A KAT6B KCNJ5 KCNQ2 KDM2B KDM3B KDM5A KDM5C KDM6A KDR KEAP1 KEL KIF5B KIT KLB KLF4 KLHL6 KLK1 KMT2A KMT2C KNSTRN KRAS KRTAP5-5 L3MBTL1 LAMA2 LCP1 LEF1 LGALS8 LIFR LPP LRP1B LRP2 LRP4 LRP5 LRP6 LRRC7 LRRK2 LRTM3 LSMEM1 LYN LZTS1 MACF1 MAD1L1 MAGI2 MAGOH MAML2 MAML3 MAP2K1 MAP2K2 MAP2K4 MAP3K1 MAP3K13 MAPK1 MAPK3 MAX MCC MCL1 MCM3 MDH2 MDM2 MDM4 MECOM MED12 MEF2C MEN1 MET MGA MIB1 MIOS MITF MKI67 MLH1 MLH3 MLLT3 MLLT6 MMP11 MMP2 MN1 MNDA MNX1 MPL MPO MRE11 MRTFA MS4A1 MSH2 MSH3 MSH4 MSH6 MSN MSR1 MTHFR MTOR MTRR MUC5B MUTYH MYB MYBL2 MYC MYCL MYCN MYD88 MYH10 MYH11 MYH14 MYH9 MYO3A NAP1L1 NAV3 NBN NBPF1 NCAM2 NCF2 NCF4 NCK1 NCOA2 NCOA4 NCOR1 NCOR2 NCSTN NDRG1 NDUFA13 NEB NF1 NF2 NFATC4 NFE2L2 NFE2L3 NIN NKX3-1 NLRC3 NOD1 NOS3 NOTCH1 NOTCH2 NOTCH3 NOTCH4 NPM1 NQO1 NR1I2 NR2F2 NR4A2 NRAS NRP2 NRXN1 NSD1 NSD2 NSD3 NTHL1 NTM NTRK1 NTRK2 NTRK3 NUMA1 NUP107 NUP210 NUP98 NUTM1 NUTM2A OBSCN OGDH OMD OPCML OR11G2 OR2T4 OR4A15 OR4C6 OR5L2 OR6F1 P2RY8 P4HB PABPC1 PABPC3 PAG1 PAK1 PAK3 PALB2 PARP1 PASK PAX3 PAX5 PAX7 PBRM1 PBX1 PC PCDH18 PCK1 PCLO PCSK6 PCSK7 PDCD1 PDCD11 PDCD1LG2 PDE4DIP PDGFB PDGFRA PDGFRB PDILT PDK1 PER1 PGR PHF1 PHF6 PIK3C2A PIK3C2B PIK3C2G PIK3CA PIK3CB PIK3CG PIK3R1 PIK3R2 PIK3R3 PIP5K1A PKD1L2 PKHD1 PLAC8 PLAG1 PLCB1 PLCG1 PLCG2 PLK1 PLXNA1 PLXNB2 PMS1 PMS2 POLD1 POLE POLQ POLR2B POM121 POM121L12 POT1 POTEG POU2AF1 PPARG PPM1D PPP1R17 PPP2R1A PPP6C PRAM1 PRDM1 PRDM16 PREX2 PRF1 PRKAA1 PRKAR1A PRKCB PRKCI PRKDC PRKN PRRX1 PRX PSG2 PSIP1 PSMB1 PSMB5 PTCH1 PTCH2 PTEN PTGS1 PTGS2 PTK2 PTPN11 PTPN13 PTPN2 PTPRB PTPRD PTPRF PTPRJ PTPRK PTPRO PTPRT PTPRU RAB35 RAC1 RAC2 RAD21 RAD50 RAD51 RAD51B RAD51C RAD51D RAD54B RAF1 RANBP2 RARA RASA1 RASGRP1 RB1 RBL1 RBM10 RECQL4 REL RELN RET RFC1 RGS3 RHEB RHOA RHOH RHOT1 RICTOR RINT1 RIT1 RNASEL RNF213 RNF43 ROBO1 ROBO2 ROBO3 ROCK1 ROS1 RPGR RPL22 RPS6KB1 RPTOR RSPO2 RSPO3 RUNX1 RUNX1T1 RUNX2 RXRA RYR1 RYR2 SBDS SCUBE2 SDHA SDHAF2 SDHB SDHC SDHD SEC31A SEMA3A SEMA3E SEMA6A SERP2 SERPINA7 SERPINB3 SERPINB4 SETBP1 SETD2 SETDB1 SF1 SF3A1 SF3A3 SF3B1 SFPQ SGCZ SH3PXD2A SHH SI SIN3A SLC16A1 SLC1A2 SLC22A16 SLC22A2 SLC22A3 SLC34A2 SLC67A1 SLCO1B3 SLIT1 SLIT2 SLX4 SMAD2 SMAD3 SMAD4 SMARCA4 SMARCB1 SMARCE1 SMC1A SMC1B SMO SMURF2 SNCAIP SNTG1 SNX29 SOD2 SOS1 SOX10 SOX17 SOX2 SOX9 SPEN SPOP SPRR3 SPSB4 SPTA1 SRC SRD5A2 SRGAP1 SRGAP3 SRSF2 SRSF7 SSX1 STAG1 STAG2 STAT1 STAT3 STAT5A STK11 SUCLG1 SUCLG2 SUFU SULT1A1 SUZ12 SVEP1 SYK SYNCRIP SYNE1 TAF1 TAF15 TAF1L TAL1 TBL1XR1 TBX15 TBX22 TBX3 TCERG1 TCF12 TCF3 TCF4 TCF7L2 TCL1A TCP11 TEC TENM3 TENT5C TERT TET2 TFDP1 TFDP2 TFE3 TGFBR1 TGFBR2 TGFBR3 TGM2 THBS1 THBS2 THRAP3 TJP1 TLE1 TLL2 TLR4 TLX3 TMEM127 TMEM132D TMPRSS2 TNFAIP3 TNN TNPO1 TOP1 TOP2A TOP2B TP53 TP53BP1 TP63 TP73 TPM3 TPR TRAF5 TRERF1 TRIM24 TRIM58 TRIO TRPC5 TRRAP TSC1 TSC2 TSHR TSHZ2 TSHZ3 TTF1 TTL TUBA3C TUBB3 TUSC3 TXNIP TYMS TYR TYRP1 U2AF1 UBE2D2 UBR5 UGT1A1 UMPS UPF3B USH2A USP6 USP8 VDAC2 VEGFA VEZF1 VHL VIM WASF3 WDR90 WDTC1 WIPF1 WNK1 WNT5A WSCD2 WT1 WWOX WWP1 WWP2 XBP1 XPC XPO1 XRCC1 XRCC2 XRCC3 YBX1 YY1AP1 ZBTB16 ZC3H11A ZFHX3 ZFP36L1 ZFP36L2 ZFPM2 ZIC3 ZMAT3 ZNF217 ZNF384 ZNF521 ZNF638 ZNF750 ZNF804B ZNF814
Column: 41467_2022_28840_MOESM6_ESM.xlsx-Sheet1-Supplementary_data_3_1021_genes_in_the_NGS_panel
Caption: from buffy coat peripheral blood lymphocytes (PBL) or from FFPE samples was sheared to 200–**3**  Supplementary Data 3

Paper: PMC8913621
